Paper: PMC8333425
Source: Rummagene, which extracts columns of genes from supplementary tables. Genes are given as human symbols even where the study used another organism, and not in the table's order.

Column: 41467_2021_24968_MOESM6_ESM.xlsx-Supplementary_Data_3-DiscoveRx_Gene_Symbol
Caption: blocked MAPK responses promoted by other receptors, like the B2R, β2AR, and EGFR (Fig. **3**)  Supplementary Data 3
Genes (357): AAK1 ABL2 ACVR1 ACVR1B ACVR2A ACVR2B ACVRL1 AKT1 AKT2 AKT3 ALK ANKK1 AURKA AURKB AURKC AXL BLK BMP2K BMPR1A BMPR1B BMPR2 BMX BRAF BRSK1 BRSK2 BTK BUB1 CAMK1 CAMK1D CAMK1G CAMK2A CAMK2B CAMK2D CAMK2G CAMK4 CAMKK1 CAMKK2 CASK CDC42BPA CDC42BPB CDC42BPG CDK11A CDK11B CDK13 CDK14 CDK15 CDK16 CDK17 CDK18 CDK2 CDK3 CDK4 CDK5 CDK7 CDK8 CDK9 CDKL1 CDKL2 CDKL3 CDKL5 CHEK1 CHEK2 CHUK CILK1 CIT CLK1 CLK2 CLK3 CLK4 COQ8A COQ8B CSF1R CSK CSNK1A1 CSNK1A1L CSNK1D CSNK1E CSNK1G1 CSNK1G2 CSNK1G3 CSNK2A1 CSNK2A2 DAPK1 DAPK2 DAPK3 DCLK1 DCLK2 DCLK3 DDR1 DDR2 DMPK DSTYK DYRK1A DYRK1B DYRK2 EGFR EIF2AK1 EIF2AK2 EPHA1 EPHA2 EPHA3 EPHA4 EPHA5 EPHA6 EPHA7 EPHA8 EPHB1 EPHB2 EPHB3 EPHB4 EPHB6 ERBB2 ERBB3 ERBB4 ERN1 FER FES FGFR1 FGFR4 FGR FLT1 FLT3 FLT4 FRK FYN GAK GRK1 GRK2 GRK3 GRK4 GRK7 GSK3A GSK3B HASPIN HCK HIPK1 HIPK2 HIPK3 HIPK4 HUNK IGF1R IKBKB IKBKE INSR INSRR IRAK1 IRAK3 IRAK4 ITK KDR KIT LATS1 LATS2 LCK LIMK1 LIMK2 LRRK2 LTK LYN MAK MAP2K1 MAP2K2 MAP2K3 MAP2K4 MAP2K5 MAP2K6 MAP2K7 MAP3K1 MAP3K10 MAP3K11 MAP3K13 MAP3K15 MAP3K19 MAP3K2 MAP3K20 MAP3K3 MAP3K4 MAP3K5 MAP3K6 MAP3K9 MAP4K1 MAP4K2 MAP4K3 MAP4K4 MAP4K5 MAPK1 MAPK10 MAPK15 MAPK3 MAPK7 MAPK8 MAPK9 MAPKAPK2 MAPKAPK5 MARK1 MARK2 MARK3 MARK4 MAST1 MATK MELK MERTK MET MINK1 MKNK1 MKNK2 MST1 MST1R MTOR MUSK MYLK MYLK2 MYLK4 MYO3A MYO3B NEK1 NEK10 NEK11 NEK2 NEK3 NEK4 NEK5 NEK6 NEK7 NEK9 NIM1K NLK NTRK1 NTRK2 NTRK3 NUAK1 NUAK2 OSR1 PAK1 PAK2 PAK3 PAK4 PAK5 PAK6 PDGFRA PDGFRB PDPK1 PHKG1 PHKG2 PI4KB PIK3C2B PIK3C2G PIK3C3 PIK3CA PIK3CB PIK3CD PIK3CG PIKFYVE PIM1 PIM2 PIM3 PIP4K2B PIP4K2C PIP5K1A PIP5K1C PKMYT1 PKN1 PKN2 PLK1 PLK2 PLK3 PLK4 PRKCD PRKCE PRKCH PRKCI PRKCQ PRKD1 PRKD2 PRKD3 PRKG1 PRKG2 PRKX PTK2 PTK2B PTK6 RAF1 RET RIOK1 RIOK2 RIOK3 RIPK1 RIPK2 RIPK4 ROCK1 ROCK2 ROS1 RPS6KB1 SBK1 SGK1 SGK2 SGK3 SIK2 SIK3 SLK SNRK SRC SRMS SRPK1 SRPK2 SRPK3 STK10 STK11 STK16 STK17A STK17B STK24 STK25 STK26 STK3 STK32A STK32B STK32C STK33 STK35 STK36 STK38L STK39 SYK TAOK1 TAOK2 TAOK3 TBK1 TEC TEK TESK1 TGFBR1 TGFBR2 TIE1 TLK1 TLK2 TNIK TNK1 TNK2 TNNI3K TRPM6 TSSK1B TSSK3 TTK TXK TYRO3 ULK1 ULK2 ULK3 VRK2 WEE1 WEE2 WNK1 WNK2 WNK3 WNK4 ZAP70

Column: 41467_2021_24968_MOESM6_ESM.xlsx-Supplementary_Data_3-Entrez_Gene_Symbol
Caption: blocked MAPK responses promoted by other receptors, like the B2R, β2AR, and EGFR (Fig. **3**)  Supplementary Data 3
Genes (376): AAK1 ABL1 ABL2 ACVR1 ACVR1B ACVR2A ACVR2B ACVRL1 AKT1 AKT2 AKT3 ALK ANKK1 AURKA AURKB AURKC AXL BLK BMP2K BMPR1A BMPR1B BMPR2 BMX BRAF BRSK1 BRSK2 BTK BUB1 CAMK1 CAMK1D CAMK1G CAMK2A CAMK2B CAMK2D CAMK2G CAMK4 CAMKK1 CAMKK2 CASK CDC42BPA CDC42BPB CDC42BPG CDK11A CDK11B CDK13 CDK14 CDK15 CDK16 CDK17 CDK18 CDK19 CDK2 CDK3 CDK4 CDK5 CDK7 CDK8 CDK9 CDKL1 CDKL2 CDKL3 CDKL5 CHEK1 CHEK2 CHUK CILK1 CIT CLK1 CLK2 CLK3 CLK4 COQ8A COQ8B CSF1R CSK CSNK1A1 CSNK1A1L CSNK1D CSNK1E CSNK1G1 CSNK1G2 CSNK1G3 CSNK2A1 CSNK2A2 DAPK1 DAPK2 DAPK3 DCLK1 DCLK2 DCLK3 DDR1 DDR2 DMPK DSTYK DYRK1A DYRK1B DYRK2 EGFR EIF2AK1 EIF2AK2 EPHA1 EPHA2 EPHA3 EPHA4 EPHA5 EPHA6 EPHA7 EPHA8 EPHB1 EPHB2 EPHB3 EPHB4 EPHB6 ERBB2 ERBB3 ERBB4 ERN1 FER FES FGFR1 FGFR4 FGR FLT1 FLT3 FLT4 FRK FYN GAK GRK1 GRK2 GRK3 GRK4 GRK7 GSK3A GSK3B HASPIN HCK HIPK1 HIPK2 HIPK3 HIPK4 HUNK IGF1R IKBKB IKBKE INSR INSRR IRAK1 IRAK3 IRAK4 ITK KDR KIT LATS1 LATS2 LCK LIMK1 LIMK2 LRRK2 LTK LYN MAK MAP2K1 MAP2K2 MAP2K3 MAP2K4 MAP2K5 MAP2K6 MAP2K7 MAP3K1 MAP3K10 MAP3K11 MAP3K12 MAP3K13 MAP3K14 MAP3K15 MAP3K19 MAP3K2 MAP3K20 MAP3K3 MAP3K4 MAP3K5 MAP3K6 MAP3K7 MAP3K9 MAP4K1 MAP4K2 MAP4K3 MAP4K4 MAP4K5 MAPK1 MAPK10 MAPK11 MAPK12 MAPK13 MAPK14 MAPK15 MAPK3 MAPK4 MAPK6 MAPK7 MAPK8 MAPK9 MAPKAPK2 MAPKAPK5 MARK1 MARK2 MARK3 MARK4 MAST1 MATK MELK MERTK MET MINK1 MKNK1 MKNK2 MST1R MTOR MUSK MYLK MYLK2 MYLK3 MYLK4 MYO3A MYO3B NEK1 NEK10 NEK11 NEK2 NEK3 NEK4 NEK5 NEK6 NEK7 NEK9 NLK NTRK1 NTRK2 NTRK3 NUAK1 NUAK2 OXSR1 PAK1 PAK2 PAK3 PAK4 PAK5 PAK6 PDGFRA PDGFRB PDPK1 PHKG1 PHKG2 PI4KB PIK3C2B PIK3C2G PIK3C3 PIK3CA PIK3CB PIK3CD PIK3CG PIKFYVE PIM1 PIM2 PIM3 PIP4K2B PIP4K2C PIP5K1A PIP5K1C PKMYT1 PKN1 PKN2 PLK1 PLK2 PLK3 PLK4 PNCK PRKAA1 PRKAA2 PRKACA PRKACB PRKCD PRKCE PRKCH PRKCI PRKCQ PRKD1 PRKD2 PRKD3 PRKG1 PRKG2 PRKX PRP4K PTK2 PTK2B PTK6 RAF1 RET RIOK1 RIOK2 RIOK3 RIPK1 RIPK2 RIPK4 ROCK1 ROCK2 ROS1 RPS6KB1 SBK1 SGK1 SGK2 SGK3 SIK1 SIK2 SLK SNRK SRC SRMS SRPK1 SRPK2 SRPK3 STK10 STK11 STK16 STK17A STK17B STK24 STK25 STK26 STK3 STK32A STK32B STK32C STK33 STK35 STK36 STK38 STK38L STK39 STK4 SYK TAOK1 TAOK2 TAOK3 TBK1 TEC TEK TESK1 TGFBR1 TGFBR2 TIE1 TLK1 TLK2 TNIK TNK1 TNK2 TNNI3K TRPM6 TSSK1B TSSK3 TTK TXK TYRO3 ULK1 ULK2 ULK3 VRK2 WEE1 WEE2 WNK1 WNK2 WNK3 WNK4 YES1 ZAP70
